Gene lists read by software from the paper's tables and supplementary files (Rummagene). Names were converted to human gene symbols, whatever the organism studied; row order is not kept.

Genes (13): RASA1, ITGA11, PRDX5, AREG, TNFSF13B, ADGRG1, CXCL11, CD274, METAP1, DPP10, ENAH, CCL17, IL2
Column: pnas.2109123118.sd01.xlsx-SupTable-Unnamed_3

Genes (13): MVK, KITLG, CXCL5, PRKCQ, IL7, ADA, C5, AGR2, RASSF2, ENTPD2, ITGA6, ARNT, EDAR
Column: pnas.2109123118.sd01.xlsx-SupTable-Unnamed_4

Genes (12): EGLN1, NBN, PSIP1, ITGB6, IL20RA, AIFM1, ENTPD6, RCOR1, SIRT2, BACH1, ARTN, CXCL6
Column: pnas.2109123118.sd01.xlsx-SupTable-Unnamed_5

Genes (11): PTH1R, ITM2A, ALDH3A1, EPO, SLAMF1, CXCL9, BIRC2, AXIN1, EIF4G1, NCF2, RRM2B
Column: pnas.2109123118.sd01.xlsx-SupTable-Unnamed_6

Genes (12): JUN, ERBIN, CCL22, SULT1A1, AMN, EIF5A, NGF, SERPINA9, SH2B3, NOS3, DNER, BTN3A2
Column: pnas.2109123118.sd01.xlsx-SupTable-Unnamed_7

Genes (12): IL2RB, FABP9, CCL11, FAM3B, SIRT5, CCL25, KLRD1, ATP6AP2, S100A12, NPPC, SH2D1A, STAMBP
Column: pnas.2109123118.sd01.xlsx-SupTable-Unnamed_8

Genes (13): SIT1, CD28, MMP8, CCL27, FGF19, SMAD1, FCRL3, NUB1, TGFA, KPNA1, FES, BAMBI, CCL11
Column: pnas.2109123118.sd01.xlsx-SupTable-Unnamed_9

Genes (12): CCL19, MPO, NUCB2, BANK1, CD83, TNF, FGR, FCRL6, KRT19, ST3GAL1, IL4, SPRY2
Column: pnas.2109123118.sd01.xlsx-SupTable-Unnamed_10

Genes (11): CDSN, CCL20, STX8, BID, LAG3, FGF2, PDCD1, FKBP1B, IL5, SRPK2, LTA
Column: pnas.2109123118.sd01.xlsx-SupTable-Unnamed_11

Genes (13): STC1, IL6, TNFRSF9, BTC, STXBP3, FOSB, CCL4, S100A8, FXYD5, CKAP4, LAMP3, PDGFC, CCL23
Column: pnas.2109123118.sd01.xlsx-SupTable-Unnamed_12

Genes (11): TANK, FOXO1, LILRB4, GALNT3, IL7, TNFSF14, CCL25, CA12, CLEC4A, PDP1, TIGAR
Column: pnas.2109123118.sd01.xlsx-SupTable-Unnamed_13

Genes (11): PGF, GLB1, CCL28, CLEC4C, GALNT10, CA14, TNFSF10, GDNF, TPSAB1, TMPRSS15, LY75
Column: pnas.2109123118.sd01.xlsx-SupTable-Unnamed_14

Genes (12): CXCL16, HGF, CCL3, TNFSF11, HCLS1, PLIN1, TRAF2, CLEC4D, MASP1, CALCA, TNNI3, HPGDS
Column: pnas.2109123118.sd01.xlsx-SupTable-Unnamed_15

Genes (13): TSLP, MGMT, TREM1, CCL4, HEXIM1, PLXDC1, IFNG, INPPL1, CALR, IL3, TOP2B, LIF, CLEC4G
Column: pnas.2109123118.sd01.xlsx-SupTable-Unnamed_16

Genes (11): TNFSF12, CLEC6A, ITGB1BP1, PON2, WAS, CD244, CAPG, MILR1, HNMT, LIFR, TRIM21
Column: pnas.2109123118.sd01.xlsx-SupTable-Unnamed_17

Genes (11): NCR1, VASH1, TRIM5, CLEC7A, PPM1B, IL10, HSD11B1, CES2, CCL2, HAVCR1, CD40
Column: pnas.2109123118.sd01.xlsx-SupTable-Unnamed_18

Genes (12): IL10RA, CCL8, YES1, VEGFA, CNTNAP2, ZBTB16, CD5, NF2, PRKAB1, KIR3DL1, ICA1, CLEC1A
Column: pnas.2109123118.sd01.xlsx-SupTable-Unnamed_19

Genes (9): CCL7, CXADR, IFNLR1, LAT2, CD6, CLSPN, PRKRA, IL10RB, NFATC3
Column: pnas.2109123118.sd01.xlsx-SupTable-Unnamed_20

Genes (9): CCL13, PSMA1, CD8A, NTF4, LHB, CXCL12, IL10, CNTN2, IL12B
Column: pnas.2109123118.sd01.xlsx-SupTable-Unnamed_21

Genes (7): DAPP1, IL13, PADI2, CDCP1, PTK7, LRP1, CRH
Column: pnas.2109123118.sd01.xlsx-SupTable-Unnamed_22

Genes (9): CSF1, IL5, IL17A, MMP10, PTN, LTA4H, PIK3AP1, CSNK1D, DCBLD2
Column: pnas.2109123118.sd01.xlsx-SupTable-Unnamed_23

Genes (10): NRTN, DCTN1, PTPRJ, IL17A, IL6, MAEA, CST5, DPP6, IL17C, PLXNA4
Column: pnas.2109123118.sd01.xlsx-SupTable-Unnamed_24

Genes (9): MAGED1, DSG4, IRAK1, NTF3, RIGI, CX3CL1, PVALB, IL17C, PPP1R9B
Column: pnas.2109123118.sd01.xlsx-SupTable-Unnamed_25

Genes (10): EDIL3, TNFRSF11B, PRDX1, DFFA, IRAK4, IL18, CXCL1, IL2, PXN, MAP4K5
Column: pnas.2109123118.sd01.xlsx-SupTable-Unnamed_26

Genes (9): MAX, CXCL10, RARRES1, PRDX3, DGKZ, IL5, EGFL7, IRF9, OSM
Column: pnas.2109123118.sd01.xlsx-SupTable-Unnamed_27

Genes (224): PRDX3, PRDX1, AREG, CXCL13, KITLG, PSIP1, FCRL3, CCL24, IFNL2, NTF3, PIK3AP1, MPO, CST5, TRIM21, SH2D1A, CNTNAP2, PADI2, CD83, TNFSF13B, DPP6, LRP1, CCL3, TREM1, TRAF2, CLEC4D, IL6, C5, ENAH, CA14, TNFRSF11B, RIGI, PTK7, STAMBP, DPP10, HSD11B1, NUB1, BTN3A2, CCL20, WAS, RRM2B, ITGA11, PRDX5, LHB, NBN, TNFRSF9, IRF9, CCL11, IL12RB1, EGFL7, CLEC4A, LAMP3, CXADR, ZBTB16, IL17C, EDAR, CCL8, BACH1, ITGB6, FOXO1, SIT1, HEXIM1, GALNT3, IRAK1, PTPRJ, CLEC4G, PRKRA, TMPRSS15, TNFSF12, ST3GAL1, NUCB2, CD8A, DNER, NCF2, IL3, MAP4K5, CXCL16, PGF, MILR1, CCL7, CD14, GLB1, TNFSF11, S100A8, PTH1R, RASSF2, VEGFA, ITM2A, HCLS1, CD40, CCL19, LILRB4, IL15, ENTPD6, CCL28, DFFA, IL10, MMP10, BTC, GALNT10, PLXDC1, LTA, NFATC3, CD274, STC1, FGF19, EIF4G1, FKBP1B, S100A12, ENTPD2, CX3CL1, PLIN1, MGMT, PSMA1, CXCL6, FABP4, IL5, LAT2, ITGA6, NCR1, HNMT, FABP9, CSF1, FCRL6, LIFR, CXCL9, IL2, CD6, FAM3B, RARRES1, CCL27, FXYD5, TNF, ATP6AP2, FGR, LY75, CKAP4, CCL2, CXCL10, CD28, OSM, HGF, IL7, CCL25, SIRT2, IL17A, BID, EGLN1, PRKAB1, DSG4, RASA1, PXN, AGR2, MAX, TOP2B, PDCD1, CLEC6A, PVALB, PPP1R9B, BIRC2, CXCL1, IL10RA, ERBIN, CAPG, TRIM5, KLRD1, MMP1, PON2, TNNI3, IL18, CLEC7A, TNFSF14, CES2, SMAD1, CNTN2, IL10RB, SPRY2, YES1, CCL4, SRPK2, LTA4H, FOSB, CCL17, ADA, CDCP1, BANK1, LAG3, CLEC4C, CD244, PTN, NPPC, NTF4, PDGFC, BSG, CCL13, MMP8, CD44, RCOR1, CXCL5, TIGAR, TGFA, DCBLD2, SLAMF1, BAMBI, KRT19, MAEA, IL12B, CD5, SULT1A1, CXCL11, HAVCR1, CCL23, CCL26, STX8, AMN, HPGDS, CCL22, MASP1, TNFSF10, CLEC1A, DCTN1, INPPL1, CALCA, LBP, AXIN1
Column: pnas.2109123118.sd02.xlsx-Rank_Factor_Delta-Unnamed_2; pnas.2109123118.sd02.xlsx-Rank_Factor_Mod-Soluble_factor; pnas.2109123118.sd02.xlsx-Rank_Factor_Sev-Unnamed_2; pnas.2109123118.sd02.xlsx-Spearman_R_Mod-Unnamed_1; pnas.2109123118.sd02.xlsx-Spearman_R_Sev-Unnamed_1

Genes (223): PIK3AP1, EGFL7, S100A12, TRAF2, ATP6AP2, TRIM5, PRKRA, NTF4, SPRY2, IL6, TNF, IL2, ENAH, CAPG, IL7, NCF2, NUCB2, SRPK2, CXCL11, FOSB, TNFSF14, TNFRSF11B, CXCL13, KITLG, MILR1, IL17A, STX8, EDAR, PDGFC, FABP4, PXN, IL10RB, CCL26, MASP1, CCL11, GALNT10, CD8A, SMAD1, PPP1R9B, CD244, LIFR, CCL13, NPPC, FCRL3, ITGA6, CCL23, C5, PTN, CCL19, CCL7, PTH1R, IFNL2, CLEC6A, CCL20, CLEC4A, SIRT2, CLEC4G, IL10RA, DSG4, YES1, BAMBI, HAVCR1, PVALB, LAMP3, CCL24, PON2, MGMT, ST3GAL1, FXYD5, GALNT3, AMN, DNER, CXCL9, RCOR1, SIT1, NBN, RIGI, TNFSF13B, CA14, HPGDS, IRAK1, LHB, TGFA, CCL8, MMP10, FCRL6, NFATC3, DCTN1, CD14, FOXO1, ITM2A, PRDX5, AXIN1, DFFA, INPPL1, VEGFA, HCLS1, CLEC7A, ITGB6, ZBTB16, TOP2B, OSM, WAS, BACH1, HNMT, CKAP4, PLIN1, CXADR, TNFSF11, CLEC4C, DPP6, MPO, CD5, HEXIM1, EIF4G1, TNFSF10, HGF, CXCL16, LAT2, IL3, RRM2B, FABP9, PSIP1, ENTPD2, CCL28, IL17C, IL10, PGF, LAG3, CXCL6, CD44, BSG, CLEC4D, PRKAB1, TREM1, LTA4H, NCR1, PLXDC1, PRDX3, PADI2, GLB1, PSMA1, FAM3B, ADA, CD28, PRDX1, BTN3A2, CLEC1A, LTA, SULT1A1, IL12B, TNFRSF9, NTF3, ITGA11, RARRES1, KLRD1, CDCP1, LY75, CXCL10, AGR2, CST5, DCBLD2, CD6, STC1, LBP, PTPRJ, ENTPD6, CCL17, FGF19, STAMBP, FKBP1B, MAP4K5, RASA1, TIGAR, CD83, CES2, CALCA, CXCL1, MAX, IL5, CD40, FGR, PTK7, TRIM21, NUB1, KRT19, IL12RB1, CCL27, BTC, RASSF2, CD274, CNTN2, DPP10, TMPRSS15, LILRB4, AREG, BID, MAEA, MMP8, SH2D1A, HSD11B1, CCL22, CX3CL1, CCL3, LRP1, IL18, EGLN1, CCL4, CXCL5, CCL25, BANK1, S100A8, BIRC2, CNTNAP2, SLAMF1, IRF9, TNFSF12, CSF1, PDCD1, ERBIN, CCL2, TNNI3, IL15
Column: pnas.2109123118.sd02.xlsx-Delta_Spearman_R-Unnamed_1

Paper: PMC8501786
